Paper: PMC12579231 (part 1 of 4)
Gene lists read by software from the paper's tables and supplementary files (Rummagene). Names were converted to human gene symbols, whatever the organism studied; row order is not kept.

Column: 41467_2025_64622_MOESM4_ESM.xlsx-DEG_consistent_up-Gene_ID
Genes (391): IFIT5, UBE2W, UBA3, CLDND1, AP5M1, SLC11A1, CREB5, LY96, IFRD1, VNN2, SELL, FBXL5, ARLN, PADI4, RPS6, TMEM71, GPR141, CASP3, IFITM1, CWF19L2, CEP63, GPBP1, SRBD1, KCNJ15, RPL31, CSTA, ATG3, SRGN, ARL14EP, CRIPT, CLIC1, YPEL5, ARG1, ARHGAP24, ZNF438, METTL25, NQO2, COMMD6, KIF27, PEX2, UBE2B, USP15, HENMT1, GLRX, CREBRF, AP1S2, RSL24D1, PTGS2, DPH5, KCNJ2, IL18RAP, SAMSN1, SS18L2, RPL35A, SUZ12, TNFSF10, SCLT1, GLIPR1, S100P, TLR6, HSPA14, RNF7, CYP4F3, RAB27A, NAMPT, STAG2, CRBN, ATP5F1C, FGL2, RASA2, MYL12B, PCMT1, SELENOT, LPAR6, MTARC1, SLC35A1, EVI2A, RNFT1, ALOX5AP, MRPL32, ATG12, IFNGR1, RPL9, PPP2R3C, C1GALT1C1, SF3B6, PPA1, NAT1, RPRD1A, BARD1, TPST1, ELMOD2, ACOT13, PSMA6, CALM2, ZNF322, BTNL8, IFI44L, CMTM6, COPS4, BTBD10, COXFA4, RHOT1, COX7C, ABCA1, TMEM45B, ATP5PB, OSBPL9, SKAP2, RLF, TP53INP1, CDA, TANK, MBIP, MXD1, THAP6, EIF2A, HMGCR, LSM1, P2RY13, TPT1, ZNF816, MRPL3, WASHC3, TNFSF13B, RPS18, SUPT20H, RNF141, GABARAPL1, FAR1, MRPS31, CD52, ACTR6, HSDL2, B2M, KAZN, WDFY3, RIT1, CCDC28A, DENND1B, ST3GAL6, CCNH, CDC40, PIGK, LYRM2, CLN5, MMP9, MCTP1, SLU7, TAX1BP1, ANKRD22, CPEB2, CR1, COQ5, NOC3L, COX7B, EIF3E, IKBIP, SEC22B, NSA2, RPS29, HSPBAP1, APOBEC3A, CTSS, S100A8, ZDHHC13, SAT1, MEMO1, MME, PHF5A, CASP4, ENTPD1, IFT20, CARD16, ZSCAN16, APMAP, IPO11, RPS15A, ELF2, RUBCNL, RPAP3, CUL4B, STAU2, HINT1, REM2, EEF1A1, TRIM23, TMEM126B, NFIL3, GK, ZNF791, PIGB, TXNDC17, HTATIP2, N4BP2L2, PNISR, ARV1, IGBP1, MANSC1, LIN7A, CHMP5, ANKRD49, JTB, CEPT1, EIF2AK2, PSMD10, RBM12B, BST1, WDFY1, ARL11, DHX40, MCTP2, ORM1, HBP1, BEST1, DCP2, NDUFB3, GTF2F2, IL1R2, HPF1, RGL4, RPS5, DDX50, ZBED5, TLR10, FCAR, RAB1A, TMA7, PTEN, ANXA1, CLEC4E, SH3GLB1, RGS18, PLSCR1, EXOC6, BLTP3B, LXN, UFM1, ADGRG3, LUC7L3, MCEMP1, DPM1, DHRSX, MYNN, SLC22A15, IFI44, NDUFB6, CAPZA2, ATP6V1C1, LAMTOR3, RPL27, SIGLEC5, STK17B, RPS9, NBN, TXNDC12, ANAPC13, DYNLT1, MTREX, BAZ2B, TLR8, TAF7, GPR65, ZNF22, WTAP, RPS3A, RPL30, ACTR10, RPL39, GLCE, CLEC2B, TMEM167B, SAMD9, LAMP2, PSMA4, BMX, NOP10, OTX1, TGFA, FBXO30, BAZ1A, CMTM2, ABHD10, ZNF613, IQCB1, RPL7, KBTBD8, RPLP0, OMA1, MGAM, AP3S1, HSD17B11, LARP7, ROPN1L, ZC3H15, PSMC6, ASNSD1, OSGIN2, SLC25A20, DPH3, TLR4, EEF1B2, LSMEM1, SLC26A8, QPCT, CYSTM1, RPL34, CCNDBP1, ITM2A, STAG1, TNFAIP6, PPWD1, LYRM1, S100A9, TRMT13, ZNG1E, RPL26L1, MKLN1, ZUP1, ATP6V1G1, SMCHD1, GSKIP, AZI2, UBTD1, DDIT3, PPP1CB, AQP9, RPL11, RPS27, PPBP, ZFAND1, ADH5, TBC1D15, ZNF776, CCDC186, NME8, COMMD8, FAU, SRPK1, AIM2, DPY30, CSGALNACT2, BCL6, RWDD1, VMP1, VAMP7, RPL13A, CEACAM4, SLC37A3, AGTPBP1, TMED2, TMCO1, CHD9, HAL, CUTC, CKAP4, TRAT1, OSER1, DRAM1, STXBP3, MRPL13, CSE1L, FRAT2, STARD3NL, TMX1, PGLYRP1, LILRA5, SUB1, CHUK, MMP25, ALPK1, MKKS, UBXN2B, ZNF350, CLEC7A, RBP7, HSP90AA1, ANXA3, MNDA, RNF146, TMBIM4, COA1, TMEM126A, MSRB1, MRPL22, TBK1, CA4, DHRS9, POLB, SNX13, RB1CC1

Column: 41467_2025_64622_MOESM4_ESM.xlsx-DEG_consistent_up-Gene_symbol
Genes (398): MYNN, ALOX5AP, LAMP2, RBP7, ANAPC13, ATP6V1G1, ZUP1, UBXN2B, ATG3, AP5M1, MRPL22, PCMT1, TANK, HSPBAP1, HMGCR, CYSTM1, ENTPD1, MTARC1, RBM12B, LYRM1, RSL24D1, RLF, TMEM140, HENMT1, TBK1, BTBD10, KIF27, SLC26A8, RPL34, RPL27, QPCT, ANKRD22, ATP5PB, VMP1, CMTM2, HBP1, SLC22A15, SLC25A20, RPL39, DHRS9, ZFAND1, HINT1, HSP90AA1, TLR10, THAP6, CDA, CLEC4E, RPL31, ZNG1E, SAMSN1, METTL25, RPS29, COX7B, IKBIP, STAG1, ZSCAN16, APOBEC3A, TRMT13, NQO2, ORM1, BARD1, TMBIM4, DHX40, TMEM126B, TMEM126A, BMX, DPH5, PSMC6, MMP25, ARL11, DDIT3, COMMD6, CSGALNACT2, RGS18, ANKRD49, ZNF438, CCDC186, S100A8, UBTD1, NDUFB3, ZNF776, TNFSF13B, RNF146, RPS9, TP53INP1, TLR4, TMEM45B, ATG12, TGFA, GLCE, MRPS31, NDUFB6, TPST1, MRPL13, UBE2W, SMCHD1, MGAM, ASNSD1, GLIPR1, TPT1, MCTP1, OMA1, UBE2B, CD52, GABARAPL1, CHMP5, SF3B6, BEST1, PPP2R3C, ITM2A, BTNL8, CCDC28A, N4BP2L2, MSRB1, ZDHHC13, GPBP1, ADGRG3, RAB27A, LILRA5, BAZ1A, USP15, TNFAIP6, LUC7L3, IPO11, CEPT1, CLEC7A, NOC3L, S100A9, VAMP7, SUB1, BST1, MEMO1, ZC3H15, OSER1, SLC11A1, RHOT1, ZNF350, CWF19L2, JTB, NBN, COQ5, TRAT1, LAMTOR3, MCEMP1, ZC3HAV1, KCNJ2, RAB1A, FAR1, HSD17B11, CRIPT, SLC37A3, MTREX, CA4, ZNF613, COMMD8, WASHC3, PPBP, ATP6V1C1, ARHGAP24, CAPZA2, ELMOD2, HPF1, FBXL5, ARV1, TXNDC17, RPS5, CKAP4, DCP2, IL1R2, FAU, STXBP3, YPEL5, SIGLEC5, ROPN1L, RPL9, LXN, FCAR, EEF1B2, OTX1, GNG10, MRPL32, EIF2A, IQCB1, RPL13A, CCNH, GTF2F2, HAL, AGTPBP1, AP1S2, ZNF816, RPS6, STK17B, PLSCR1, CREBRF, RUBCNL, SLU7, DPY30, KAZN, GLRX, RPS15A, TMED2, SUPT20H, MBIP, CHD9, ARLN, ADH5, ST3GAL6, CTSS, REM2, EXOC6, CLEC2B, AP3S1, DHRSX, SRBD1, LIN7A, GPR65, TMEM71, SAT1, PTEN, PNISR, PIGK, RPLP0, COA1, MKKS, NSA2, DENND1B, PIGB, PTGS2, B2M, PPWD1, RPS18, FRAT2, CUTC, KCNJ15, LPAR6, TMEM167B, TMA7, CASP4, STAU2, TRIM23, HSPA14, MCTP2, NME8, COX7C, LY96, CRBN, EVI2A, CLN5, CCNDBP1, PADI4, TXNDC12, RWDD1, MME, ELF2, CSTA, MMP9, PSMA6, RPL7, WDFY1, GSKIP, VNN2, ABHD10, GK, IFI44L, FGL2, MYL12B, KBTBD8, CSE1L, SH3GLB1, SAMD9, RNF141, AQP9, ARL14EP, RPRD1A, EEF1A1, UBA3, SCLT1, TAF7, EIF2AK2, NAT1, CLIC1, MRPL3, PVALB, IFI44, PEX2, BAZ2B, SNX13, STARD3NL, S100P, MXD1, MKLN1, STAG2, RPL30, YTHDF3, ZBED5, AZI2, RGL4, SLC35A1, SIRPB2, ANXA3, PPP1CB, LARP7, DRAM1, DDX50, COPS4, PGLYRP1, CEACAM4, C1GALT1C1, APMAP, SKAP2, CDC40, PSMD10, PHF5A, TLR6, MNDA, TLR8, RPAP3, LYRM2, RNF7, LSMEM1, TNFRSF10B, SEC22B, CHUK, TMCO1, CR1, DPH3, PPA1, BLTP3B, PSMA4, NOP10, CPEB2, ACTR6, EIF3E, ATP5F1C, CARD16, ZNF22, GPR141, LSM1, CUL4B, SELENOT, RPS27, SRPK1, ABCA1, IGBP1, ANXA1, ALPK1, DYNLT1, SELL, SRGN, ZNF322, TAX1BP1, NFIL3, OSBPL9, RIT1, RPL26L1, WDFY3, BCL6, CREB5, ZNF791, TNFSF10, CLDND1, MANSC1, IFNGR1, RPL11, SUZ12, P2RY13, CMTM6, DPM1, RASA2, AIM2, RPS3A, RNFT1, ACOT13, RPL35A, CASP3, IFRD1, CEP63, WTAP, TBC1D15, IL18RAP, RB1CC1, FBXO30, IFITM1, ARG1, HSDL2, OSGIN2, SS18L2, NAMPT, POLB, TMX1, IFT20, ACTR10, CYP4F3, CALM2, COXFA4, HTATIP2, UFM1, IFIT5

Column: 41467_2025_64622_MOESM4_ESM.xlsx-DEG_consistent_down-Gene_ID
Genes (308): ASCC2, IL21R, SELENBP1, UBQLN4, SPNS3, GANAB, LUZP1, OGDH, LENG8, SLC1A5, P2RY2, PRSS33, GSTM2, LARP1, ACSS1, ESYT1, RUNX3, LGALS12, SMAD3, CD4, ABCC3, RBM38, RHOBTB2, SSBP3, MAGED1, PIK3C2B, NUP93, TRIM28, TNS1, SOX12, ZNF598, RPS6KA2, DHRS3, LYPD2, CS, TTYH3, WDR4, GALNT6, EPB42, TLN1, SEC16A, NOL9, SETD1A, FLNB, KCNA6, LAS1L, GNA11, POLR2A, SLC44A4, ZNF783, CARNS1, HDAC6, SLC25A23, CCDC86, P2RX5, POFUT1, ZC3H18, SPTBN1, SREBF2, CLIC3, IL5RA, SELENON, BSG, BCR, CRAT, PYROXD2, SRRM2, ERBB2, AGAP3, ACTN4, IGF2BP2, GCDH, SFMBT2, CYP2S1, PRPF19, TCAF1, P2RY8, BCL2L1, PTBP1, FOXJ2, MGAT5, COLQ, TNFRSF13C, RAD23A, FGD2, CHST14, DNMT1, PLVAP, CAPN5, PTGS1, CKB, SPTAN1, ALOX12, BLTP2, EXOSC10, GATA3, GTPBP3, NOL6, KIAA1671, PITRM1, TTN, DAB2, DDB1, KANSL3, DPYSL2, CDAN1, DPAGT1, CARM1, RTL6, NCAPD2, DNAJB2, TAF1C, GSPT1, RNF44, CACNG6, DUSP5, INPP5E, PFAS, SLC6A8, FEM1A, SUN2, MYH3, ABCA3, SPON2, ADGRG1, SCRN1, GP1BA, TRIM58, HK1, IL2RB, E2F2, PHC1, GOLIM4, EZR, EEF2K, ST6GAL1, FECH, EPB41, PIEZO1, WNK1, PLEKHG4, CTSW, NAT10, CTSF, TRPM2, SLC38A5, BAG3, TMOD1, SMARCA4, GCAT, LBH, IL27RA, ALAS2, AP2A1, ZNF512B, UBE2O, SBK1, MCOLN1, SF3B3, TOB2, SEMA4C, RNF10, SPN, PIP4K2B, FAXDC2, HIVEP3, S1PR5, NCOR2, KRI1, IVD, AGAP1, PRAG1, TRERF1, ZNF385A, PLEKHG5, NCKIPSD, MTCL2, GIT1, ANO9, CSF1R, DOCK9, GCN1, TXLNA, PPRC1, HDGF, PPP6R1, CAD, CDC25B, RRBP1, RAB3IL1, AHDC1, BCL9L, PRRC2A, SP2, SNX29, KRT1, CLUH, TSPAN5, SYMPK, MFHAS1, SMOX, ITGB7, HIPK2, FOSB, BICDL1, ADGRG5, RCC2, GSE1, SLC4A8, TMEM109, CNPPD1, SPOCK2, LLGL1, CLSTN1, NPRL3, AFAP1, GEMIN4, MLLT6, PPP1R16B, DMWD, GLG1, EIF4G1, IDUA, ATP8B2, LDLR, HSP90AB1, SRC, MCM3, CKAP5, JUP, LAT, CALR, PELP1, GPR146, PRPF8, ADGRL1, PRF1, SLC41A1, PHLDB1, PI4KA, SLC7A1, TRRAP, MED12, SCRIB, ALOX15, EEIG1, TPGS2, SNPH, OSBP2, LRRC8A, GRINA, LILRB1, GIMAP8, ABI3, MYO18A, PTGDR2, CYB561A3, MSN, U2AF2, ATP2B4, TRPV2, SYNJ2, FBXO7, PABPC4, ZBTB40, SMARCC2, FOXK1, IFFO2, PDLIM1, EHMT2, ZBTB4, DDX51, ENG, GATA1, DMTN, HCFC1, KHSRP, TPP1, SLC4A1, CISH, TCF3, NFATC1, ZMIZ2, CTSB, HYOU1, SSRP1, ZSWIM4, NR1D1, KDM1A, POLD1, NCR3, RPAP1, CCAR2, SYVN1, HTT, FCMR, PARP1, FLNA, PAX5, C1orf116, TSPOAP1, ELAC2, RAVER1, RALGDS, NUP62, FASN, MCM3AP, RTN1

Column: 41467_2025_64622_MOESM4_ESM.xlsx-DEG_consistent_down-Gene_symbol
Genes (309): EEF2K, PITRM1, FEM1A, P2RY2, MLLT6, ZC3H18, KANSL3, PYROXD2, SEC16A, HDGF, SLC4A8, LLGL1, LAT, CKAP5, LAS1L, MED12, GIT1, MSTO1, FOSB, ZNF783, LRRC8A, RUNX3, ALAS2, MFHAS1, EPB41, CLSTN1, JUP, KCNA6, S1PR5, C1orf116, ACSS1, DUSP5, HDAC6, KIAA1671, GP1BA, IL2RB, SNPH, CD4, IL21R, DAB2, CSF1R, SRC, UBQLN4, EPB42, TCF3, CHST14, CAPN5, OGDH, RCC2, RALGDS, SLC44A4, LBH, DDB1, PAX5, CYB561A3, CTSB, MCOLN1, TTN, NOL6, FGD2, BCL9L, GATA3, HK1, SLC1A5, TLN1, SYMPK, PRRC2A, SEMA4C, TXLNA, ABI3, NFATC1, TPP1, TSPOAP1, ALOX12, PHLDB1, SP2, RPS6KA2, CS, KDM1A, RAD23A, WDR4, TRPM2, SOX12, SF3B3, NR1D1, ABCA3, PARP1, ENG, TCAF1, MTCL2, MGAT5, GLG1, POFUT1, NCR3, PRAG1, LARP1, NUP93, PABPC4, AHDC1, GCAT, SLC7A1, GSTM2, DHRS3, FOXJ2, HTT, LGALS12, HYOU1, ASCC2, GTPBP3, CDC25B, INPP5E, PTGDR2, GEMIN4, POLD1, TNS1, ELAC2, GIMAP8, CISH, CKB, PRPF8, RBM38, ACTN4, CARNS1, TMEM109, FCMR, TTYH3, AGAP3, ERBB2, ALOX15, GRINA, PIP4K2B, SPNS3, TNFRSF13C, SFMBT2, SLC38A5, RNF10, SPN, SBK1, DNAJB2, CDAN1, ST6GAL1, CLIC3, BSG, EZR, DDX51, KHSRP, RNF44, WNK1, SSBP3, RHOBTB2, DMWD, COLQ, SETD1A, OSBP2, NAT10, SPTBN1, PRF1, NUP62, ANO9, RRBP1, TSPAN5, ZSWIM4, SUN2, FAXDC2, SYVN1, CTSF, TAF1C, PHC1, PIK3C2B, PFAS, TPGS2, FASN, FBXO7, PPP1R16B, IL5RA, ADGRG5, ADGRL1, ZBTB4, BCL2L1, PLEKHG5, SSRP1, NCAPD2, GCDH, GPR146, IVD, IDUA, P2RX5, LYPD2, SLC6A8, MAGED1, CARM1, IFFO2, NCOR2, MYO18A, PRPF19, BLTP2, ADGRG1, MCM3, GSE1, RAVER1, KRI1, EEIG1, EIF4G1, SPOCK2, CTSW, BCR, U2AF2, GALNT6, TRIM28, PPP6R1, SPON2, NCKIPSD, MCM3AP, PRSS33, ITGB7, ATP8B2, HIPK2, EHMT2, ZNF385A, CYP2S1, DOCK9, PLEKHG4, GATA1, DPAGT1, SMARCC2, RTL6, GNA11, PTBP1, HIVEP3, TRRAP, ESYT1, SMARCA4, SMOX, BAG3, GOLIM4, CRAT, KRT1, BICDL1, POLR2A, CAD, NOL9, DPYSL2, CLUH, SREBF2, E2F2, SCRN1, IGF2BP2, CACNG6, SNX29, DNMT1, LUZP1, DMTN, PIEZO1, PTGS1, PDLIM1, P2RY8, ATP2B4, PI4KA, HSP90AB1, TRPV2, FLNB, ABCC3, SRRM2, RPAP1, GANAB, ZMIZ2, FOXK1, AGAP1, SELENON, FECH, SLC4A1, SYNJ2, TMOD1, HCFC1, LENG8, LDLR, TRERF1, TOB2, SLC25A23, ZNF598, CCAR2, ZNF512B, CNPPD1, LILRB1, GSPT1, UBE2O, IL27RA, RTN1, CCDC86, ZBTB40, SPTAN1, EXOSC10, AP2A1, PELP1, SCRIB, FLNA, AFAP1, MSN, PLVAP, MYH3, CALR, SLC41A1, NPRL3, GCN1, SMAD3, SELENBP1, TRIM58, RAB3IL1, PPRC1

Column: 41467_2025_64622_MOESM4_ESM.xlsx-DEG_unique_up-Gene_ID
Genes (1000): TPMT, MED21, ZNF888, DEGS1, KANSL1L, BRCA1, ALG6, CDC73, SLF1, ODR4, VPS50, KATNBL1, TWF1, PROK2, PPIL4, ZNF281, TMEM167A, GDAP2, TAF13, ZNG1F, GPSM2, ZNF277, EFHC2, CASP1, BEND7, ECT2, EYS, BLZF1, ZNG1B, ATP6V0E1, DDX60L, GDAP1, RALGPS2, CHCHD1, GSTO1, CDKN3, DTWD1, ATP5F1E, UGP2, MRPL39, RELCH, DDIAS, FSD1L, PIN4, RNF149, ZWILCH, IVNS1ABP, TYW3, SFR1, MRPL40, TNPO1, RPL32, EID1, KIAA0825, TFEC, FMR1, PGM2, CEBPZ, C11orf71, KLLN, TNFRSF9, SNRPE, NRBF2, TDP2, COPB1, ASPH, BORA, PLK4, JAK2, TRMT10A, MRPS33, MSMO1, AASDH, CRISP3, OGA, SNRPD2, NIPSNAP3A, ECHDC1, PARP8, PHAX, SLC38A6, INTS6, SRSF1, PPP2R2A, SUMO1, ARPC3, KIN, DTD2, NABP1, CIAO2A, STAM2, TMTC3, PPP4R2, C6orf62, ZNF484, POU5F2, TRMT10C, DNAJC25, NAPG, SMIM20, CEP20, NDUFAF1, RIOK2, RMDN2, PLRG1, LTN1, CITED4, SNRPG, XRCC5, PPP4R1, C9orf72, RPL35, RPS25, GORAB, LCN2, PLA2G4A, P4HA1, EEF1AKMT2, SERPINB10, PCMTD1, C21orf91, RNF13, STRN, C8orf88, LRRC40, RAB18, ARID4A, H4C4, LOC124904411, KPNA5, GTF3C3, AK9, DNAJC3, TXNDC16, TXNL1, HORMAD1, TMEM161B, MAGOHB, MORC3, RPS11, HMGB2, ZNF254, ARL5B, TIA1, GLT1D1, NDUFS4, TOPORS, PRDM5, PSMG1, EPB41L5, MARCHF1, RARS2, F12, ATP7A, ATG4C, MRPL51, IFI6, SNRPF, SPOPL, COX6A1, GFM2, RBIS, ENY2, POLR2M, SH2D1A, MTERF1, OLFM4, TSPAN2, C6orf163, ZCCHC10, DNAAF11, MRPS18C, RRP15, POLE4, EAF2, CHD1, PPP1R12A, SNRNP27, NIFK, SELENOF, SULT1B1, BDH2, ERCC8, RPS14, MDH1, ZBED11, RBBP8, CHMP1B, MIER1, STXBP5, PTRHD1, ACSL4, ZNF14, SUMO4, CEACAM8, HNMT, ARL6IP1, RPL21, VCPKMT, NICOL1, ARL15, SLC36A4, WDR89, MICU2, ZNF32, RPGR, POC1B, CHIC1, PDK4, ING2, MRPS22, BLOC1S6, EXOC5, PTBP2, EFCAB7, CTDSPL2, DEFA1, TAS2R43, KDM7A, FXR1, CLEC4A, EFCAB12, CCDC15, CLEC6A, RBM27, BNIP2, SLC9A8, NUFIP2, LSM3, G2E3, CDC42EP3, ETFDH, BPI, UBE2J1, NT5C3A, EIF3J, F5, DLD, SLCO4C1, BLOC1S2, PPP3R1, PJA2, STK38L, ERV3-1, NDUFAF2, GYG1, RRAGC, ATP6V1D, RPS21, COG6, SREK1IP1, RAB2A, S100A12, COPS2, POMP, ADPRM, ZRANB2, FAS, TADA1, SPAG1, MPZL3, NDUFS5, OBI1, LRRN1, MRPL30, DYNLT3, NMD3, ZNF813, PURB, FAM8A1, TRIM2, SYNCRIP, IFNG, SCFD1, ATPSCKMT, CIRSR, SMIM26, DDX3Y, HMGB1, LIPN, ASAH1, EBLN2, XRCC4, CCDC43, ZDHHC17, GPR18, ZNF680, EVI2B, ZNF280D, MOCS2, TMED7, LYPLAL1, RMP24, ARMH2, ORC4, CEP162, THAP5, USP16, OR52K1, OLAH, RABL3, EIF4E, INHBB, LMNB1, EDEM3, SWT1, RTKN2, RGL3, CNIH4, GPR160, CCDC34, PAIP2, ZGRF1, CCDC25, ARFIP1, RPS24, LBR, MINDY3, RAP1A, CDK7, ADAM9, HNRNPC, C11orf58, APH1B, GTF2B, C4orf33, NGDN, MED7, RPS12, METTL4, UFSP2, HACD4, CHURC1, ZNF483, RICTOR, DEFA4, ARHGAP11A, CHML, IRAG2, RAB19, CCDC59, NOP58, HIGD1A, XRN1, SFT2D1, ARL3, PSMA3, RPL6, ARPC5, TSNAX, EIF5A2, SMNDC1, MOSPD1, FGGY, SEM1, POLR3F, TMEM242, TBC1D23, ACAA2, CD58, DEFA1B, KIF20B, CCDC152, ERGIC2, TOMM7, MYBPC3, CCDC126, CDK5R1, TUBE1, GNPDA2, TMEM59, TBL1XR1, PDCD10, ANGPT1, COMMD2, MAP9, PSMC2, RANBP6, BLOC1S5, GPCPD1, CD46, BLTP1, IL18, ATP5MJ, METTL14, SLC49A4, GET1, RPL27A, ARRDC3, CDC37L1, KBTBD3, SRP9, DYNC1I2, TIAM2, MTF2, RFX3, GPATCH2, RPL24, FBXO4, MZT1, ANKRD12, CCNT2, DYNC2LI1, ZNF24, BRAF, INSIG2, IFT88, ZBTB6, AVIL, COX7A2, ALG10B, FGD4, TRIM69, ZNF222, PTS, CPT1A, ZCRB1, FANCB, ZMPSTE24, ABHD13, PIP4P2, BTF3L4, MSRB2, SLC22A1, IFI16, ME2, METTL5, ACTR3, CNOT7, NME7, BCAS2, SAMD8, CEP295, HSPA13, BRWD3, ADAM10, CTBS, MMP8, MYCBP, EPM2AIP1, IFIT1, WDR48, CWC22, C2orf76, PNPLA8, CAMP, SNX2, MMS22L, GALNT3, DCUN1D1, SLC44A1, ITGA1, IMMP1L, CAPZA1, IFITM2, TIMM8B, ATP5PO, GMFG, PIK3CA, PICALM, RIGI, CEP44, RPL22L1, SAMD9L, MAD2L1, CMC1, COX15, PTPRC, FRA10AC1, SRP72, PHTF2, WDR35, TTC33, MSR1, MRPL1, TRIAP1, ELP4, PDK3, SLC10A7, TPRKB, ARPP19, ACSS3, GPR171, COMMD10, LRIF1, PPM1B, PHF20L1, SLITRK4, GOLPH3L, DHRS7B, JKAMP, ORM2, ZNF608, ST8SIA4, C3orf38, LETM2, GNAI3, BTLA, TTK, PIBF1, UFC1, MIER3, CEP19, FOXN2, ZNF33A, FAM204A, UBLCP1, TRIQK, TYW5, DERL2, LIPT1, TMEM41B, RAPGEF6, UQCRB, SLC5A9, OSTC, NDUFA6, EIF4E3, LLPH, BTBD8, CISD1, THAP2, CYB5R4, H3-5, ARPC2, UQCRQ, ARL6IP6, CCPG1, HMGA2, SDCBP, STX7, ATP11B, PACRGL, MGAM2, PDS5B, KTI12, MFN1, RPA3, PUS10, KRAS, BPNT1, RORA, TRIM13, VAPA, PIGBOS1, SKIL, MRPL33, ZNF780A, TXNDC9, ARHGAP5, GIMAP2, SHLD3, CD69, CDK14, IER3IP1, PTRH2, MOSPD2, STX8, KYAT3, RAB33B, RPL4, BBS7, SCRN3, MMADHC, MTX2, NDUFAF5, ACSL1, RB1, AFTPH, PUS3, U2SURP, DNAJA1, ANAPC10, LYST, ZBTB41, IL18R1, KLRB1, TBC1D32, VAMP4, ACAT1, ZNF644, ORMDL1, EAPP, GPN3, SCO2, RAB3IP, RRM2B, VPS8, FBXO22, ARHGAP15, LOC122455342, PPIP5K2, ZNF552, ZCCHC7, CCNG1, ATOSA, SENP7, NRG1, PIAS2, COX7A2L, RLIM, CNIH1, RPS7, SENP1, PTPN22, CD48, TLR1, DPY19L3, GCA, ATG5, SLC22A4, HYCC2, UPF2, PPIG, DNAJB4, ZDHHC21, PAPOLA, BLVRA, MBOAT2, PUS7L, ZFAND6, NPL, GPR155, ZMYM2, NFIA, YAF2, TMEM256, CLK4, HSD17B13, PSMB1, ZFYVE16, PPP2CA, IL1R1, UBA6, KTN1, RTRAF, FAM151B, SELENOK, SGO2, ZNF140, BIRC2, DUSP13B, PCNP, NMI, CLDN9, RARS1, ZNF148, MILR1, KRCC1, GPR174, LMTK1, NDC80, CCDC82, TVP23B, ZNF230, ATP5MK, CDADC1, TMEM168, CDC26, AIF1, ZNF426, RHOB, TUG1, SNRPB2, OLA1, GTPBP10, PTPRO, GAPT, NUP37, GMFB, TNFSF14, MAP2K6, R3HCC1L, B3GALT2, PRMT3, ORC3, P4HA2, DECR1, AMN1, LAMTOR5, CWC27, SOCS4, FRG1, PRH1, DCPH1, TIPRL, CAB39L, DCAF13, FEM1C, SASS6, TMEM260, CEP97, POLR2K, EIF1AY, SSR3, ATF2, GALNT1, ZNF93, SNX4, TAF1B, VPS26A, VPS29, ELANE, SNX16, COPS8, SRP14, CD302, MRPL48, WASHC4, OMG, NDUFA1, MTMR6, C1D, RAB8B, FHIP2A, DOCK4, C3orf62, WDR5B, SCOC, VBP1, ZNF638, LSM5, ZBTB37, SETD9, ATP5PF, MAP2K4, ZBP1, IFT25, MED31, HSBP1, ATRX, SDHAF3, FNIP1, SP3, RPL23, MGST1, TBPL1, TOP2A, PRPF18, NTNG2, UQCRH, LPCAT2, RPS8, MAP3K13, PGAP1, HMMR, SLC8A1, MAGOH, ATG10, FERRY3, SKA2, RTN3, DDX60, PPP1CC, ERH, STK3, CWC15, RO60, SSX2IP, KIF2A, PARL, MARCHF7, VRK2, SHOC2, NF1, CHMP3, TENM1, NKAPD1, ZNF267, PIK3C3, KRR1, YIPF4, H2AZ1, BRCA2, LMBRD1, CDC5L, PSMD14, PTAR1, SEC62, RBM7, RNF151, TTC14, RNPC3, RSRC1, RILPL1, SPTSSA, IDI1, LYSET, USP53, PPP3CB, CD36, BROX, ABCA13, BBS10, TP53I11, DNAJB14, MIS18BP1, EMC2, CKLF, TUT7, COQ10B, EXOC1, C1GALT1, KIAA1143, REPS2, PYROXD1, POT1, CHMP2B, TAS2R46, BIRC3, CNEP1R1, TAS2R50, STEAP4, MPZ, PRKACB, BORCS7, TBC1D8B, PHIP, NSMCE2, DCLRE1C, DCTN6, RP2, PKN2, PMAIP1, RPS13, RCN2, RNF2, SVBP, NRDC, DAPK2, ZNF678, RPS20, RNASE3, VTA1, MXD3, IGSF6, NDUFAF7, IFIT3, NT5C2, VRK1, ZNG1C, ZNF559, BRIP1, TMEM135, TDRD7, STK17A, SMIM30, ABHD5, POLK, ING3, GTF2A2, SGCB, TGFBR1, RPL37, UBL5, HERC3, DEK, DCUN1D5, HAT1, FPGT, SAMTOR, APIP, ST6GALNAC3, POC5, ZNF480, CCP110, FAM91A1, TTC32, TASL, TRIP4, GNB4, RPF1, SNRPD1, TAF1D, CC2D2B, VAMP5, QTMAN, DNAJC15, FBXO38, TMEM81, GIN1, ZNF432, ABCD2, RESF1, DGKH, CGRRF1, CEP152, ABHD3, RPSA, FEZ2, CD59, ETFRF1, ANP32E, MYL6, COPS9, FBXO8, CATSPERB, RPL41, DBI, BBIP1, UFL1, CENPE, NUDCD1, LRRK2, HSPA6, MOB4, SERINC1, HNRNPH2, STAP1, BRIX1, DCAF4L1, TCEAL8, ATAD1, PAK1IP1, SLC25A36, PGM3, RCHY1, RNASE2, RPL5, METAP2, SLC2A3, TCN1, TMEM88, FAM76B, SDCCAG8, TRAPPC6B, STXBP4, ORC5, RRAGD, HBS1L, SUPT3H, DNAJB9, OTUD6B, METTL18, RGS2, WBP4, CFH, SVIP, GZMA, MRPL50, SMARCD3, MAB21L3, SNX6, MRPL15, ZNF845, CLEC4D, RPS27A, MTBP, DIS3, ITGB3BP, SYF2, NECAB2, HDX, HP, TXN, ATP8A1, EED, RECQL, NXT2, FUT7, DNTTIP2, TAF9B, HECW2, CD55, DAPP1, TRDMT1, ATP8B4, FKBP9, HEBP2, ZNF226, COX6C, CERT1, IPMK, LCORL, POLR1F, TMX3, ZBTB33, LIG4, CEBPZOS, MRPL47, CDK1, INSC, CEACAM3, SEPTIN7, CEP135, NDUFA5, HPRT1, RBMX2, TMEM106B, ZNG1A, ABITRAM, SNRNP48, ESF1, G0S2, ZMAT1, LYSMD3, PGGT1B, SLC30A6, TRAPPC13, BCL2A1

Column: 41467_2025_64622_MOESM4_ESM.xlsx-DEG_unique_up-Gene_symbol
Genes (1099): SOCS4, STX7, ST8SIA4, COMMD10, CCNT2, SNRNP48, CISD1, C11orf71, VRK1, ALG2, CCDC82, PM20D1, PTS, NFIA, CIAO2A, CFH, PPP3CB, TRIM13, TAS2R39, IL18R1, KRAS, KRTAP15-1, TAF13, CLEC4D, SNX6, PLSCR2, CTNNA1, TSNAX, RNASE2, TXN, SLC22A4, CCDC59, FBXO38, SLC49A4, AFTPH, SPOPL, RNF13, DGKH, HEPHL1, NDUFA1, WDR35, RPL27A, CENPE, SUMO4, SP3, TXNL1, RAPGEF6, RTN3, ARMH2, ORC5, RARS2, POLR2M, DOCK4, CPA6, TRIP4, TMEM59, CHMP1B, LBR, ZNF470-DT, GLT1D1, CDK14, BORA, ADAM10, ACSL1, TMEM81, DAPK2, LSM3, B3GALT9, SFR1, EEF1AKMT2, ZNF32, INHBB, PPP1R12A, TRMT10C, TNFRSF9, HBS1L, HSPA6, DCAF4L1, RPL37, KTN1, BLOC1S5, PARP8, DDIAS, SENP1, NPL, ZNF280D, PPP1CC, VPS29, DNAJC3, POLR1F, IRAG2, NDUFS4, MTBP, CDKN3, TRABD, SPDYE3, BORCS7, ZNF222, TMEM106B, PDS5B, KLLN, GFM2, NUDCD1, ARL5B, HNRNPC, GALNT3, GSTO1, FAM204A, PDK3, SPAG1, THAP2, GNB4, TTC32, TNPO1, MYT1, NDUFAF1, EED, DAPP1, UBE2J1, DNAJA1, COPS2, AASDH, CLK4, NIPSNAP3A, PIP4P2, UBL5, KRCC1, FBXO8, C4orf33, MICU2, FERRY3, CDK7, ARPC2, SYNPR, RAB18, AIF1, STAT5B, HECW2, BTLA, NMI, FEZ2, ZGRF1, CHCHD5, OTUD4, VRK2, CD58, SGCB, SATB1, IER3IP1, METRNL, MED31, BROX, EIF4E3, ZNF888, VAMP4, CDADC1, DCPH1, B3GAT1, WDR5B, BTBD8, CDCA2, FEM1C, DECR1, ELP4, TTC14, FAM8A1, VBP1, METTL5, H2AZ1, FBXO4, KIF20B, TENM1, DBI, RPS14, ATP11B, TNFSF14, ABITRAM, PURB, DYNC1I2, SLC3A1, ZBTB6, OSTC, CNN2, MPZL3, CYB5R4, DYNLT3, ZNF267, SVIP, SLC5A9, TP53I11, ME2, EFHC2, ELANE, MYCBP, RGS2, CD69, RAB8B, RMDN2, TUG1, DIS3, BLOC1S6, PUS3, HNMT, PRPF18, SCFD1, POLR3F, IFI6, TVP23B, C9orf72, WBP4, FBXO22, PUS10, MIS18BP1, IFT25, PPP3R1, ZBTB33, PHAX, INSC, KIAA0825, MTX2, ATP8B4, ADAM9, RPS25, NUDT12, MRPL47, AVIL, SLC25A36, ORC4, ENY2, FSD1L, INSIG2, WASHC4, PDK4, GPR171, ECT2, TAS2R50, EFCAB12, KDM7A, NIFK, ZNF263, ZNF813, NXT2, NRG1, MRPL50, ZNF644, CCDC15, SVBP, TAPBPL, LAMTOR5, SLC10A7, ARRDC3, GTF2B, RNF2, RIOK2, CDON, NTNG2, IL18, ABHD13, CEP44, TAF9B, CYLD, CDK5R1, ABHD5, LYST, RPS21, ZNF277, VPS26A, ROPN1L, STXBP4, PAPOLA, RGS17, SNRPG, TBC1D32, AMN1, TOMM7, GPR160, SAMD8, GUCY2C, MAGOHB, HERC3, ZG16B, PLK4, ZCCHC7, LMO4, DEFA1, COX15, CAB39L, NKAPD1, KYAT3, TRAF3IP3, ZNF480, RELCH, RNASE3, DCTN6, BDH2, PMAIP1, DTD2, ZFAND6, ANAPC10, NDUFAF5, DNAJB14, GIMAP2, RICTOR, TASL, MTERF1, FAM91A1, ARL15, ERCC8, HP, COX7A2L, HMGB2, MRPS33, RPS20, GMFB, PIAS2, ABCD2, TXNDC16, EIF4E, TDRD7, DPY19L3, H1-4, EYS, ARHGAP5, RBIS, EPB41L5, GTF2A2, SUMO1, ITGA1, ANGPT1, LRRK2, ARPC5, RPL21, CNIH4, ZBED11, ZDHHC17, MAD2L1, ABCA13, LIPN, CCDC34, CEP152, SLITRK4, KLRB1, RFX3, NOP58, SLC22A1, MOSPD2, GTPBP10, HMGA2, CEP162, PPP2CA, P4HA1, TAS2R14, NME7, ARPC3, IDI1, C2orf76, SAMD5, NGDN, ODR4, ZNF230, WDR89, SMIM20, CCDC126, BLZF1, SLC35A4, ATP6V1D, ATP8A1, HMGB1, CFAP54, ARPP19, SASS6, PHTF2, MIER3, TRIM69, MARCHF7, SENP7, FGGY, ACSL4, RBM27, STXBP5, SLCO4C1, U2SURP, PIBF1, KIN, CLEC6A, TMEM260, LMBRD1, TPMT, ZNF281, ZNF484, RECQL, RPS13, MMS22L, MFN1, ATP5F1E, PLEKHA3, METTL2A, ZNG1A, TMX3, CRISP3, C3orf62, MRPS22, MINDY3, GET1, COPB1, TAS2R43, CCP110, C6orf163, FAM124B, ARFIP1, GMFG, HEBP2, TRMT10A, DYNC2LI1, FAR2, MAP3K13, FMR1, EFCAB7, BRWD3, CEBPZOS, ORC3, HDX, TBC1D23, SRP9, ZNF254, RANBP6, RLIM, TMEM168, BRIX1, SNX16, ERGIC2, PGGT1B, SEC62, IVNS1ABP, GPR174, LYSET, ANKRD12, BRCA1, YIPF4, MAP2K6, EBLN2, FOXN2, APIP, UFC1, SULT1B1, ZNF678, ATP5PF, RPL6, RRP15, STK38L, ING3, TIA1, UPF2, MBP, SDCCAG8, TIAM2, ZNF140, TGFBR1, GOLPH3L, XRCC4, CMC1, LLPH, SNRPD1, DNTTIP2, ZNF552, CERT1, RP2, PTRHD1, B3GALT2, TRAPPC6B, ZFYVE16, BNIP2, CHRNB2, SELENOK, USP53, G0S2, RPA3, DCLRE1C, NDUFAF7, BCL2A1, CHMP3, RPSA, NRBF2, POC1B, SLC9A8, MED21, HPD, SCOC, DNAAF11, FAM151B, TWF1, VCPKMT, SNRPD2, SNRPB2, LYSMD3, SYNCRIP, C8orf33, EXOC1, BIRC2, COG6, ETFRF1, POMP, ATF2, SREK1IP1, FUT7, GPR19, AK9, LRRC40, CEP97, CWC27, RGL3, ZNF117, COX7A2, CHD1, CWC22, PABPN1L, CNOT7, SSX2IP, APH1B, PSMD14, SCRN3, INHBE, PRKACB, OLR1, HSBP1, CEP20, SEM1, KRIT1, OLAH, PIN4, ATG5, RPS24, SMNDC1, ZNG1B, HNRNPH2, RARS1, PPIG, CEBPZ, ZNF226, RPL23, LHX1, ACTR3, SAMTOR, COX6A1, TBC1D7, RAMP3, DEK, SNTG1, MRPL17, SKIL, BLOC1S2, IFI16, ATP7A, DDX3Y, NF1, REPS2, SEPTIN5, EIF5A2, ECHDC1, FAM76B, ANGPTL3, DTWD1, ANP32E, TMTC3, RNF151, TRIAP1, PPP4R1, SGO2, OTUD6B, SNRNP27, BBS7, SLC30A6, EMC2, SPTSSA, ARL3, C3orf38, CHCHD1, LEMD3, OGA, SYF2, PTAR1, KATNBL1, MRPL40, SHLD3, RPL24, ZNF14, SDHAF3, ZNF780A, TATDN1, ARID4A, SMIM30, SLC9D1, MRPL1, NRDC, MRPS18C, IFIT3, DCAF13, RAB19, TSPAN2, GYG1, ARHGAP11A, MTF2, SLC44A1, TAF1B, IGSF6, DERL2, TMEM88, BRAF, MRPL15, PKN2, CTDSPL2, MBOAT2, CC2D2B, MOSPD1, RB1, FAM227B, ZNF93, C11orf58, FANCB, MC2R, GPR155, TRIQK, ITGB3BP, CCPG1, CHRNA2, ARL6IP6, DCUN1D5, HSD17B13, RRM2B, TAS2R46, CEP295, FRG1, TMED7, RRAGC, ATAD1, TPRKB, PACRGL, GORAB, TBPL1, CAMP, SEPTIN7, CCDC152, XRN1, CASP1, PJA2, GDAP1, ACAA2, PDCD10, MORC3, TDP2, SLC8A1, MAP9, NUP37, PSMC2, DNAJB4, RPS8, HPRT1, IL1R1, FAM24B, EIF1AY, MAB21L3, ATG10, SAMD9L, POLR2K, TYMP, COPS8, PSMB1, ATP6V0E1, PTPN22, RILPL1, NSMCE2, VTA1, TADA1, HORMAD1, DEFA1B, METTL14, BTF3L4, SRSF1, PARP11, UQCRH, PLRG1, UBLCP1, DEFA4, OLA1, PHF20L1, RAP1A, MPZ, ZNF680, TUBE1, SLC2A3, ZCRB1, TMEM167A, EXOC5, ARL6IP1, PYROXD1, OBI1, INTS6, TRAPPC13, RTKN2, BLVRA, MOB4, RO60, TMEM242, CDC37L1, DENR, PGAP1, TIPRL, UTP6, PIGBOS1, EGLN3, POT1, METTL18, ASAH1, ASPH, UFSP2, NACC1, ING2, DDX60, EPM2AIP1, MRPL39, CATSPERB, TBL1XR1, PICALM, TCN1, TTC33, GPN3, RRAGD, CDC42EP3, MSR1, RSRC1, LRRN1, MED7, LIG4, ZBTB37, CCDC25, MTMR6, RNPC3, MSTO1, IFITM2, RPL5, BIRC3, ZNF148, ETFDH, YAF2, ATP5MK, MRPL33, RPL32, CAST, PRMT3, CAPZA1, VPS50, FRA10AC1, DNAJC15, POLE4, ATG4C, SARNP, EAPP, CTBS, USP16, ATRX, BRIP1, ZMPSTE24, CEACAM8, F12, NDUFA6, COX6C, FAS, STK17A, POC5, PAK1IP1, NDUFAF2, MGST1, EVI2B, BPNT1, JAK2, TRIM2, PDHB, OLFM4, RPL4, RORA, TMEM256, FHIP2A, OMG, SLC36A4, TUT7, ZNF845, ADPRM, EID1, PGM3, NAPG, XRCC5, NT5C2, SNRPF, EAF2, MAGOH, TRDMT1, CD55, KANSL1L, MSX2, NDUFA5, GNPDA2, ZNF33A, LRRC72, GAPT, SDCBP, S100A12, PPIP5K2, TYW5, EIF3J, MYBPC3, CHURC1, PGM2, DGAT2, CD302, ABHD3, NUFIP2, HBG2, VPREB1, SHOC2, RAD18, ERH, COMMD2, RHOB, JKAMP, PARL, H2AC7, POU5F2, PTPRO, CLECL1, LCORL, RAB3IP, BLTP1, STAM2, PCNP, KCNA10, ACSS3, MMADHC, STARD5, CKLF, FPGT, PRCD, FXR1, VPS8, CLDN9, THBS4, PNPLA8, CCDC43, RPL41, TIMM8B, PTBP2, ZNF24, IFT88, MSMO1, ESF1, GPR18, DNAAF6, LRIF1, ZNF432, ZDHHC21, ZNF608, ERV3-1, CHMP2B, SELENOF, OR52K1, SFT2D1, PLA2G4A, ATPSCKMT, UGP2, GALNT1, SERINC1, KTI12, ORM2, TTK, ATP5MJ, COQ10B, MXD3, PSMG1, G2E3, R3HCC1L, TXNDC9, C1D, DUSP12, ZBP1, PPIL4, CDC5L, MBD5, VAPA, THAP5, NECAB2, UQCRQ, WDR48, SUPT3H, CGRRF1, CEP19, PRDM5, TBC1D8B, RBBP8, LIPT1, NMD3, GPSM2, MARCHF1, RESF1, CDK1, ZWILCH, ATOSA, ORMDL1, FNIP1, RMP24, LETM2, RPL35, UFL1, SWT1, SRP14, PPP2R2A, ALG10B, C8orf88, SORD, RPGR, F5, MMP8, MOCS2, LMNB1, DCUN1D1, PROK2, GPCPD1, BEND7, MGAM2, PSMA3, SLC38A6, GNG5, STX8, GTF3C3, PUS7L, SLF1, CPT1A, TMEM135, LSM5, ZMAT1, CLEC4A, SETD9, MAP2K4, METAP2, CITED4, TAF1D, TRNT1, HSPA13, NT5C3A, RPS7, PAIP2, ZRANB2, MYL6, SCO2, STRN, BCAS2, SP140, PPM1B, ZBTB41, DEGS1, SMIM26, IPMK, TFEC, MRPL48, PPP4R2, METTL4, TMEM161B, POLK, SNX4, PCMTD1, CCNG1, CNEP1R1, P4HA2, PHIP, WNT9B, GCA, NDC80, UBA6, RBMX2, CCDC112, STK3, SNX2, TYW3, H3-5, RALGPS2, MILR1, LPCAT2, PIK3CA, GDAP2, SH2D1A, DHRS7B, C21orf91, BBS10, MRPL30, SERPINB10, RAB2A, KIF2A, SLC35F1, COPS9, PRH1, ZNF426, MRPL51, HYCC2, HIGD1A, H4C4, ST6GALNAC3, HMMR, KBTBD3, GNAI3, ARHGAP15, CHML, ALG6, CDC73, CNIH1, HACD4, RCN2, FKBP9, UQCRB, FGD4, ZNF638, RPF1, RPL22L1, ZMYM2, BRCA2, IFNG, HAT1, C1GALT1, QTMAN, LMTK1, C6orf62, SRP72, NABP1, CDC26, KRR1, ZBTB20, DDX60L, IFIT1, ST20-MTHFS, STAP1, RIGI, CD48, RBM7, SMARCD3, GZMA, ACAT1, ZCCHC10, LTN1, SNRPE, TUBA1A, RABL3, CD36, PIK3C3, MDH1, CHIC1, EDEM3, RAB33B, DNAJC25, TLR1, STEAP4, NICOL1, BPI, ZNF483, LCN2, ZNG1F, NDUFS5, TMEM41B, CWC15, DEFB130A, SSR3, RCHY1, MIER1, KPNA5, RTRAF, PDCD6IP, TOP2A, RPS27A, TCEAL8, IMMP1L, GIN1, PTPRC, PTRH2, MSRB2, SKA2, RPS12, VAMP5, CD59, ZNF559, MZT1, ATP5PO, RPS11, KIAA1143, GPATCH2, CEP135, DNAJB9, DLD, CD46, LYPLAL1, BBIP1, CEACAM3, TOPORS, RNF149
